Gene lists read by software from the paper's tables and supplementary files (Rummagene). Names were converted to human gene symbols, whatever the organism studied; row order is not kept.

Genes (9): ACSL5, ANK3, CHEK1, LMO7, OSBPL1A, SCIN, TCF12, TRAK1, UGP2
Column: 1471-2164-12-505.nxml--Unnamed_0
Caption: regulatory elements in untranslated regions (UTR) prediction tools along with already reported experimental data [18-**2**]  Protein and 5' UTR in silico predictionsGeneTCF12OSBPL1ATRAK1CHEK1ANK3UGP2LMO7ACSL5SCIN

Paper: PMC3208247
